Paper: PMC5140759 (part 3 of 4)
Gene lists read by software from the paper's tables and supplementary files (Rummagene). Names were converted to human gene symbols, whatever the organism studied; row order is not kept.

Column: NIHMS819001-supplement-supp_dataset4.xlsx-g_NPC_48hpi-Unnamed_1
Caption: evaluated the mRNA abundance (by RNA-seq) for genes during HMCV infection. (Supplementary Fig. 3, **Supplementary Data Set 4**)
Genes (792): A2M, A4GALT, AARS1, ABAT, ACAP3, ACBD3, ACHE, ACKR3, ACSL1, ACTG1, ADAP2, ADGRL2, ADGRV1, ADIPOR1, ADM2, ADRA2B, ADRA2C, ADRB1, AFAP1L1, ALDH1A2, ALDH1A3, ALDH1L2, ALG2, ALK, ALPK2, AMN, AMOT, ANKRD34B, ANKRD6, ANTXR1, ANXA3, APC2, APLNR, APOE, ARF4, ARFGEF3, ARHGDIG, ARK2C, ARL4A, ARRDC2, ASCL1, ASCL2, ASNS, ASS1, ASXL3, ATG101, ATP2A3, ATP6V1E1, ATP8B1, AUTS2, B3GNT7, BAALC, BAHCC1, BAIAP2L1, BARX1, BATF3, BBC3, BCHE, BEAN1, BEND4, BEX2, BEX5, BGN, BHLHE40, BICDL1, BIK, BLOC1S3, BLVRB, BMP4, BMP7, BOC, BTBD17, C12orf75, C14orf132, C1QL1, C1QTNF6, CA14, CACNG4, CALCR, CALU, CALY, CAPG, CARMIL2, CAV2, CBFA2T3, CBLN1, CBR1, CBX2, CCDC177, CCDC69, CCDC81, CCNA1, CCNO, CD55, CD8A, CD9, CDCA3, CDH11, CDH20, CDH4, CDH7, CDHR1, CDK5R2, CDKN1C, CDS1, CEBPB, CELF3, CELSR2, CEMIP2, CGREF1, CHAC1, CHD7, CHPT1, CHST1, CLDN11, CLDN3, CLDN5, CLDN6, CLDN7, CLEC2L, CLIC6, CLIP4, CLRN1, CNIH2, CNTN2, CNTNAP2, COCH, COL1A1, COL3A1, COL8A2, COL9A2, COL9A3, COLEC12, COPG1, COQ10B, CORO2A, COX6B2, COXFA4L3, CP, CPEB1, CPNE7, CPT1A, CRABP1, CRB2, CREB3L1, CRISPLD1, CRLF1, CRYBA1, CTNND2, CTSV, CTXN1, CXCL16, CXCL2, CXCL3, CXCR4, CXXC4, CYB561, CYGB, CYP26A1, CYP26B1, CYP2S1, CYSTM1, DACH1, DACT2, DBX1, DBX2, DCX, DDIT3, DDIT4L, DDR1, DHFR, DIO3, DISP3, DLL1, DLL3, DLX4, DNAJB11, DNAJB9, DNAJC3, DPYSL4, DPYSL5, DSP, DTX4, DUSP15, DUSP2, DUSP23, DYNC1I1, ECEL1, EDNRA, EDNRB, EEF1A2, EFNB2, EHD2, EHD4, EIF5A2, ELOVL3, ELOVL4, ELOVL7, EMC7, ENC1, ENKUR, ENO2, ENPP5, ENTPD2, EPAS1, EPCAM, EPCIP, EPHA3, ERBB3, ERO1B, ESRP1, ETV5, EYA4, FABP7, FAM107A, FAM114A1, FAM162B, FAM174A, FAM181A, FAM241A, FAM241B, FAM3C, FAM47E, FBLL1, FBLN5, FBXO2, FBXO27, FGD3, FGF18, FGF19, FGFBP3, FGFR2, FGFR3, FGFR4, FHIP1A, FKBP14, FLNC, FMNL1, FOXB1, FOXC1, FOXI2, FOXJ1, FOXL2, FRRS1, FST, FUS, FUT1, FXYD5, FZD7, G0S2, GABARAPL1, GADD45G, GAL, GALNT16, GALNT17, GALNT6, GALR2, GAS1, GCH1, GCLM, GCNT1, GDF10, GDF3, GDPD2, GFPT1, GINM1, GIPC3, GJA3, GLI2, GLI3, GMPR, GOLGA2, GOT1, GPC4, GPD1L, GPM6B, GPR137B, GPR160, GPR19, GPR4, GPX3, GRAMD2A, GREB1, GRIA1, GSTM3, H2AC25, H2AX, H2BC14, H4C11, H4C12, HAGH, HAP1, HAX1, HBA2, HBEGF, HERPUD1, HES3, HES5, HFE, HHEX, HLA-A, HLA-B, HLA-C, HLA-E, HMOX1, HNRNPA1L3, HNRNPM, HOOK1, HOXA2, HPCAL4, HS3ST1, HS3ST3B1, HS6ST1, HSPA12B, HSPA1A, HSPA1B, HSPA5, HSPB1, HTATIP2, ICAM5, ICOSLG, ID4, IDH3A, IFIT1, IFIT2, IFITM1, IFITM3, IGDCC3, IGFBP5, IGFBP6, IGFBPL1, IGSF8, IL11, IL32, IL34, IL6R, INA, INAVA, INHBB, INHBE, INPP1, INS-IGF2, INSM1, IRF5, IRX3, IRX4, IRX5, ISL2, ITGB8, JAG1, JAM2, KCNA7, KCNC1, KCNH3, KCNK12, KCNK13, KCNK6, KCNQ2, KCTD13, KDELR2, KDELR3, KIAA0040, KIF1A, KISS1R, KLC3, KLF2, KLF4, KLHDC8A, KLRG2, KRT19, LAMA4, LAMP5, LARGE2, LFNG, LGALS1, LGALS3, LGALS3BP, LGR4, LGR5, LIN28A, LINGO2, LIPG, LIX1, LMAN1, LMCD1, LOXL1, LPAR3, LRIG1, LRRC17, LRRC55, LRRC59, LRRN1, LRRN3, LRRTM2, LSR, LUM, LYPD1, LZTS1, MAGEH1, MAL, MAL2, MANF, MAP2, MAP2K6, MAP3K5, MARCKS, MATN3, MCAM, MCM2, MCOLN3, MCTP2, ME1, MED10, MED8, MEGF10, MEIOC, MEIS1, MEIS2, MEST, MET, MEX3A, MFSD6, MICA, MICAL2, MICB, MID1, MIXL1, MKX, MLNR, MLX, MN1, MOCOS, MORC4, MPC1, MSX1, MTHFD2, MYCL, MYCN, MYDGF, MYH14, MYO5B, MZF1, NANS, NAV1, NBL1, NCALD, NDEL1, NDRG1, NECTIN3, NEFH, NEK6, NELL2, NEO1, NES, NEU1, NEUROD4, NEUROG3, NFASC, NFKBIB, NHLH1, NIBAN1, NID1, NIPAL1, NKX3-1, NKX6-2, NLGN3, NMRK2, NOTCH1, NOTCH3, NOTUM, NOVA2, NPNT, NPR1, NPTX1, NPTXR, NPW, NPY, NQO1, NR2F1, NR2F2, NR4A1, NRARP, NREP, NRIP3, NTRK2, NUAK1, NUAK2, NXPH4, OLFML2B, OSBP2, OSTF1, P2RY2, P4HA2, PABPC1L2A, PABPC1L2B, PALMD, PAQR5, PAX3, PAX6, PBX1, PCDH18, PCDH8, PCK2, PCNA, PCSK2, PDE1A, PDE4DIP, PDE8B, PDGFA, PDLIM3, PDPN, PEG10, PERP, PFDN2, PGCKA1, PHLDA2, PHOSPHO1, PHYHIPL, PID1, PIK3R3, PIP4K2C, PLAAT3, PLCG2, PLEKHA6, PLEKHG1, PLEKHG2, PLEKHG4B, PLOD2, PLP1, PLP2, PLPP2, PLPP3, PLPPR3, PLXNB1, PODXL, POU3F2, POU3F3, POU3F4, POU4F1, PPARG, PPIC, PPL, PPP1R14C, PPP1R3G, PPP2R2C, PPP2R5B, PRDM12, PRDM13, PRDM8, PREX1, PRKCH, PROC, PROK2, PRRG4, PRRX2, PRXL2C, PSMD11, PSPC1, PSRC1, PTBP2, PTCH1, PTGER2, PTN, PTPN3, PTPRN, PTPRZ1, PTX3, PVR, PYCR1, RAB29, RAB37, RAB3B, RAB3D, RAB3IL1, RAI2, RAMP2, RARG, RASSF2, RBP4, RBP7, RCOR2, RELL2, RFX4, RGL3, RGMA, RGS9, RHBDL3, RIMKLA, RMC1, RPP25, RPRML, RTN4RL1, RUNDC3B, RUNX3, S100A11, S100A2, S1PR1, SALL1, SALL2, SALL4, SCGB3A1, SCRT2, SCUBE3, SDF2L1, SDHB, SEC24D, SEC61G, SELENOS, SEMA5B, SERPINB6, SETBP1, SFRP2, SGCG, SGPP2, SH3BP4, SH3PXD2B, SHC3, SHE, SHFL, SKIDA1, SLC10A4, SLC15A1, SLC16A3, SLC17A7, SLC18A2, SLC1A1, SLC1A3, SLC25A4, SLC25A43, SLC2A1, SLC30A2, SLC30A3, SLC30A5, SLC31A1, SLC39A14, SLC39A8, SLC41A2, SLC46A3, SLC47A1, SLC7A10, SLC9A2, SLIT1, SLITRK2, SMAGP, SMIM3, SMOC1, SNCA, SOCS3, SORBS2, SOST, SOX1, SOX11, SOX18, SOX2, SOX21, SOX3, SOX4, SOX9, SP5, SP8, SPAG6, SPINK2, SPINT1, SPINT2, SPNS2, SPR, SPSB4, SPTLC3, SQOR, SRGAP3, SRPRA, SRXN1, SSUH2, ST8SIA1, STAC2, STBD1, STC2, STEAP3, STK32A, STMN2, STMN3, STX3, STXBP2, SYNE3, SYPL2, SYT13, TAC1, TACR1, TAF13, TAFA4, TAGLN2, TAGLN3, TBX2, TC2N, TCEAL2, TCEAL3, TCF12, TDRD10, TEAD2, TFAP2B, TFAP4, TFCP2L1, TFDP2, TFR2, TGFA, TGFB2, TGM2, TICAM2, TIE1, TIMP1, TIPE3, TLE1, TLE4, TLR2, TLX2, TLX3, TM6SF1, TMBIM1, TMCC3, TMEM108, TMEM132B, TMEM151A, TMEM158, TMEM163, TMEM214, TMEM54, TMEM59L, TMEM63C, TNFSF9, TNNI3, TNNT1, TOX, TOX3, TP53INP2, TPD52, TPD52L1, TPRG1L, TRADD, TRH, TRIB2, TRIB3, TRIM2, TRIM24, TRIM47, TRIM58, TRIM7, TSLIG3A, TSPAN11, TSPAN18, TSPO, TTC39A, TTYH1, TTYH2, TUBA1A, TUBA4A, TVP23B, TXNDC5, UAP1L1, UCHL1, UCP1, UFM1, UHRF1, ULBP1, ULBP2, UNG, VCAM1, VCAN, VEGFA, VEPH1, VSIR, WASF3, WBP2, WIPI1, WNT10B, WNT11, WNT4, WNT7A, YBX2, ZBTB12, ZBTB16, ZBTB18, ZCCHC12, ZEB2, ZFAND2A, ZFHX4, ZFP36L1, ZNF219, ZNF462, ZNF48, ZNF521, ZNF608, ZNF703

Column: NIHMS819001-supplement-supp_dataset4.xlsx-g_NPC_48hpi-Unnamed_5
Caption: evaluated the mRNA abundance (by RNA-seq) for genes during HMCV infection. (Supplementary Fig. 3, **Supplementary Data Set 4**)
Genes (790): A2M, A4GALT, AARS1, ABAT, ACAP3, ACBD3, ACHE, ACKR3, ACSL1, ACTG1, ADAP2, ADGRL2, ADGRV1, ADIPOR1, ADM2, ADRA2C, ADRB1, AFAP1L1, ALDH1A2, ALDH1A3, ALDH1L2, ALG2, ALK, ALPK2, AMN, AMOT, ANKRD34B, ANKRD6, ANTXR1, ANXA3, APC2, APLNR, APOE, ARF4, ARFGEF3, ARHGDIG, ARK2C, ARL4A, ARRDC2, ASCL1, ASCL2, ASNS, ASS1, ASXL3, ATG101, ATP2A3, ATP6V1E1, ATP8B1, AUTS2, B3GNT7, BAALC, BAIAP2L1, BARX1, BATF3, BBC3, BCHE, BEAN1, BEND4, BEX2, BEX5, BGN, BHLHE40, BICDL1, BIK, BLOC1S3, BLVRB, BMP4, BMP7, BOC, BTBD17, C12orf75, C14orf132, C1QL1, C1QTNF6, CA14, CACNG4, CALCR, CALU, CALY, CAPG, CARMIL2, CAV2, CBFA2T3, CBLN1, CBR1, CBX2, CCDC69, CCDC81, CCNA1, CCNO, CD55, CD8A, CD9, CDCA3, CDH11, CDH20, CDH4, CDH7, CDHR1, CDK5R2, CDKN1C, CDS1, CEBPB, CELF3, CELSR2, CEMIP2, CGREF1, CHAC1, CHD7, CHPT1, CHST1, CLDN11, CLDN3, CLDN5, CLDN6, CLDN7, CLEC2L, CLIC6, CLIP4, CLRN1, CNIH2, CNTN2, CNTNAP2, COCH, COL1A1, COL3A1, COL8A2, COL9A2, COL9A3, COLEC12, COPG1, COQ10B, CORO2A, COX6B2, COXFA4L3, CP, CPEB1, CPNE7, CPT1A, CRABP1, CRB2, CREB3L1, CRISPLD1, CRLF1, CRYBA1, CTNND2, CTSV, CTXN1, CXCL16, CXCL2, CXCL3, CXCR4, CXXC4, CYB561, CYGB, CYP26A1, CYP26B1, CYP2S1, CYSTM1, DACT2, DBX1, DBX2, DCX, DDIT3, DDIT4L, DDR1, DHFR, DIO3, DISP3, DLL1, DLL3, DLX4, DNAJB11, DNAJB9, DNAJC3, DPYSL4, DPYSL5, DSP, DTX4, DUSP15, DUSP2, DUSP23, DYNC1I1, ECEL1, EDNRA, EDNRB, EEF1A2, EFNB2, EHD2, EHD4, EIF5A2, ELOVL3, ELOVL4, ELOVL7, EMC7, ENC1, ENKUR, ENO2, ENPP5, ENTPD2, EPAS1, EPCAM, EPCIP, EPHA3, ERBB3, ERICH2, ERO1B, ESRP1, ETV5, EYA4, FABP7, FAM107A, FAM114A1, FAM162B, FAM174A, FAM181A, FAM241A, FAM241B, FAM3C, FAM47E, FBLL1, FBLN5, FBXO2, FBXO27, FGD3, FGF18, FGF19, FGFBP3, FGFR2, FGFR3, FGFR4, FHIP1A, FKBP14, FLNC, FMNL1, FOXB1, FOXC1, FOXI2, FOXJ1, FOXL2, FRRS1, FST, FUS, FUT1, FXYD5, FZD7, G0S2, GABARAPL1, GADD45G, GAL, GALNT16, GALNT17, GALNT6, GALR2, GARS1, GAS1, GCH1, GCLM, GCNT1, GDF3, GDPD2, GFPT1, GINM1, GIPC3, GJA3, GLI2, GLI3, GMPR, GOLGA2, GOT1, GPAT3, GPC4, GPD1L, GPM6B, GPR137B, GPR160, GPR19, GPR4, GPX3, GRAMD2A, GREB1, GRIA1, GSTM3, H2AC25, H2AX, H2BC4, H4C11, HAGH, HAP1, HAX1, HBA2, HBEGF, HERPUD1, HES3, HES5, HHEX, HLA-A, HLA-B, HLA-C, HLA-E, HMOX1, HNRNPA1L3, HNRNPM, HOMER2, HOOK1, HOXA2, HPCAL4, HS3ST1, HS3ST3B1, HS6ST1, HSPA12B, HSPA1A, HSPA1B, HSPA5, HSPB1, HTATIP2, ICAM5, ICOSLG, ID4, IDH3A, IFIT1, IFIT2, IFITM1, IFITM3, IGDCC3, IGF2, IGFBP5, IGFBP6, IGFBPL1, IGSF8, IL11, IL32, IL34, IL6R, INA, INAVA, INHBB, INHBE, INPP1, INS-IGF2, INSM1, IRF5, IRX3, IRX4, IRX5, ISL2, ITGB8, JAG1, JAM2, KCNA7, KCNC1, KCNH3, KCNK12, KCNK13, KCNK6, KCNQ2, KCTD13, KDELR2, KDELR3, KIAA0040, KIF1A, KISS1R, KLC3, KLF2, KLF4, KLHDC8A, KLRG2, KRT19, LAMA4, LAMP5, LARGE2, LFNG, LGALS1, LGALS3, LGALS3BP, LGR4, LGR5, LIN28A, LINGO2, LIPG, LIX1, LMAN1, LMCD1, LOXL1, LPAR3, LRIG1, LRRC17, LRRC55, LRRC59, LRRN1, LRRN3, LRRTM2, LSR, LUM, LYPD1, LZTS1, MAGEH1, MAL, MAL2, MANF, MAP2, MAP2K6, MAP3K5, MARS1, MATN3, MCAM, MCM2, MCOLN3, MCTP2, ME1, MED10, MED8, MEGF10, MEIOC, MEIS1, MEIS2, MEST, MET, MEX3A, MFSD6, MICA, MICAL2, MICB, MID1, MIXL1, MKX, MLNR, MLX, MN1, MOCOS, MORC4, MPC1, MSX1, MTHFD2, MYCL, MYCN, MYDGF, MYH14, MYO5B, MZF1, NANS, NAV1, NCALD, NDEL1, NDRG1, NECTIN3, NEFH, NEK6, NELL2, NEO1, NES, NEU1, NEUROD4, NEUROG3, NFASC, NFKBIB, NHLH1, NIBAN1, NID1, NIPAL1, NKX3-1, NKX6-2, NLGN3, NMRK2, NOTCH1, NOTCH3, NOTUM, NOVA2, NPNT, NPR1, NPTX1, NPTXR, NPW, NPY, NQO1, NR2F1, NR2F2, NR4A1, NRARP, NREP, NRIP3, NTRK2, NUAK1, NUAK2, NUCB2, NXPH4, OLFML2B, OSBP2, OSTF1, P2RY2, P4HA2, PABPC1L2A, PABPC1L2B, PALMD, PAQR5, PAX3, PAX6, PBX1, PCDH18, PCDH8, PCK2, PCNA, PCSK2, PDE1A, PDE8B, PDGFA, PDLIM3, PDPN, PEG10, PERP, PFDN2, PGCKA1, PHLDA2, PHOSPHO1, PHYHIPL, PID1, PIK3R3, PIP4K2C, PLAAT3, PLCG2, PLEKHA6, PLEKHG1, PLEKHG2, PLEKHG4B, PLOD2, PLP1, PLP2, PLPP2, PLPP3, PLPPR3, PLXNB1, PODXL, POU3F2, POU3F3, POU3F4, POU4F1, PPARG, PPIC, PPL, PPP1R14C, PPP1R3G, PPP2R2C, PPP2R5B, PRDM12, PRDM13, PRDM8, PREX1, PRKCH, PROC, PROK2, PRR36, PRRG4, PRRX2, PRSS23, PRXL2C, PSMD11, PSPC1, PSRC1, PTBP2, PTCH1, PTGER2, PTN, PTPN3, PTPRN, PTPRZ1, PTX3, PVR, PYCR1, RAB29, RAB37, RAB3B, RAB3D, RAB3IL1, RAI2, RAMP2, RARG, RASSF2, RBP4, RBP7, RCOR2, RELL2, RFX4, RGL3, RGMA, RGS9, RHBDL3, RIMKLA, RMC1, RPP25, RPRML, RTN4RL1, RUNDC3B, RUNX3, S100A11, S100A2, S1PR1, SALL1, SALL2, SALL4, SCGB3A1, SCRT2, SCUBE3, SDF2L1, SDHB, SEC24D, SEC61G, SELENOS, SEMA5B, SEPTIN4, SERPINB6, SETBP1, SFRP2, SGCG, SGPP2, SH3BP4, SH3PXD2B, SHC3, SHE, SHFL, SKIDA1, SLC10A4, SLC15A1, SLC16A3, SLC17A7, SLC18A2, SLC1A1, SLC1A3, SLC25A4, SLC25A43, SLC2A1, SLC30A2, SLC30A3, SLC30A5, SLC31A1, SLC39A14, SLC39A8, SLC41A2, SLC46A3, SLC47A1, SLC7A10, SLC9A2, SLIT1, SLITRK2, SMAGP, SMIM3, SMOC1, SNCA, SOCS3, SORBS2, SOST, SOX1, SOX11, SOX18, SOX2, SOX21, SOX3, SOX4, SOX9, SP5, SP8, SPAG6, SPINK2, SPINT1, SPINT2, SPNS2, SPR, SPSB4, SPTLC3, SQOR, SRGAP3, SRPRA, SSUH2, ST8SIA1, STAC2, STBD1, STC2, STEAP3, STK32A, STMN2, STMN3, STX3, STXBP2, SYPL2, SYT13, TAC1, TACR1, TAF13, TAFA4, TAGLN2, TAGLN3, TBX2, TC2N, TCEAL2, TCEAL3, TCF12, TDRD10, TEAD2, TENM3, TFAP2B, TFAP4, TFCP2L1, TFDP2, TFR2, TGFA, TGFB2, TGM2, TICAM2, TIE1, TIMP1, TIPE3, TLE1, TLE4, TLR2, TLX2, TLX3, TM6SF1, TMBIM1, TMCC3, TMEM108, TMEM132B, TMEM151A, TMEM158, TMEM163, TMEM214, TMEM54, TMEM59L, TMEM63C, TNFSF9, TNNI3, TNNT1, TOX, TOX3, TP53INP2, TPD52, TPD52L1, TPRG1L, TRADD, TRH, TRIB2, TRIB3, TRIM2, TRIM24, TRIM47, TRIM58, TRIM7, TSLIG3A, TSPAN11, TSPAN18, TSPO, TTC39A, TTYH1, TTYH2, TUBA1A, TUBA4A, TVP23B, TXNDC5, UAP1L1, UCHL1, UCP1, UFM1, ULBP1, ULBP2, UNG, VCAM1, VCAN, VEGFA, VEPH1, VSIR, WASF3, WBP2, WIPI1, WNT10B, WNT11, WNT4, WNT7A, YBX2, ZBTB12, ZBTB16, ZBTB18, ZCCHC12, ZEB2, ZFAND2A, ZFHX4, ZFP36L1, ZNF219, ZNF462, ZNF48, ZNF521, ZNF608, ZNF703

Column: NIHMS819001-supplement-supp_dataset4.xlsx-h_NPC_96hpi-Unnamed_1
Caption: evaluated the mRNA abundance (by RNA-seq) for genes during HMCV infection. (Supplementary Fig. 3, **Supplementary Data Set 4**)
Genes (785): A2M, ABAT, ABCC9, ABLIM1, ACHE, ACKR3, ACOX2, ACSL1, ADAMTSL4, ADGRL2, ADGRV1, ADM, ADRB2, AKAP17A, ALDH1A2, ALDOC, ALK, ALPK2, AMN, AMOTL1, ANKRD1, ANKRD37, ANTXR1, AOC2, AOC3, APC2, APCDD1, APLNR, APOE, ARC, ARF4, ARFGEF3, ARHGAP8, ARHGDIG, ARHGEF40, ARK2C, ARL4D, ARL9, ARRDC2, ASCL1, ASPHD2, ASPM, ASS1, ASXL3, ATF3, AUTS2, BAALC, BAAT, BAG3, BAHCC1, BAMBI, BARX1, BATF3, BCHE, BEAN1, BEND4, BEST2, BEX5, BGN, BHLHE40, BICDL1, BIK, BLVRB, BLZF1, BOC, BRD3, BTBD17, C11orf71, C11orf96, C14orf132, C19orf38, C1QL1, C1QTNF12, C1S, C21orf58, C2orf80, C5AR1, C6orf118, CACNG4, CALCA, CALHM5, CAPG, CASS4, CBLN1, CBX2, CCDC163, CCDC184, CCDC186, CCDC59, CCDC69, CCDC71, CCK, CCNA1, CCND1, CCNF, CCNO, CD14, CD160, CD55, CD68, CD8A, CDC42EP4, CDCA4, CDH11, CDH2, CDH20, CDH7, CDHR1, CDK6, CDKN2D, CDS1, CEBPA, CEBPB, CELSR2, CENPF, CETP, CFAP97D1, CGREF1, CHAF1A, CHD7, CLDN3, CLK1, CLRN1, CNNM1, CNTN2, CNTN6, CNTNAP2, COL3A1, COL8A2, COL9A2, COL9A3, COQ10B, COX6B2, COXFA4L3, CP, CPEB1, CPEB4, CPNE7, CRABP1, CRB2, CREBRF, CRISPLD1, CRISPLD2, CRLF1, CRMP1, CRY1, CRYAB, CRYBA1, CSRNP1, CSRNP3, CTXN1, CXCL16, CXCL2, CXCL3, CXXC4, CYB561, CYBC1, CYP26A1, CYP27B1, CYP2S1, CYSTM1, DACH1, DACT2, DBN1, DBX1, DBX2, DCBLD2, DCUN1D3, DCX, DDIT3, DERL3, DHFR, DIO3, DLL3, DLX2, DNAI1, DNAJB1, DNAJB4, DNAJB9, DNAJC3, DPP7, DPYSL2, DPYSL4, DPYSL5, DTX4, DUSP1, DUSP15, DUSP2, DUSP23, DUSP5, DUSP8, DYNC2I2, ECEL1, EDNRA, EDNRB, EEF1A2, EFCC1, EFS, EGR1, EGR2, EGR3, EGR4, EHD2, EIF2AK3, EIF4EBP3, ENTPD2, EPAS1, EPCAM, EPCIP, EPHA3, ERO1B, ESPL1, ESRP1, ETV3, F2R, FA2H, FABP3, FABP7, FADD, FAM107A, FAM181A, FAM181B, FAM209A, FAM209B, FAM43A, FBLN5, FBXO2, FBXO4, FGD3, FGF14, FGFR2, FGFR3, FHIT, FLNA, FNDC7, FOS, FOSB, FOXB1, FOXD4L1, FRMD4A, FST, FUT3, FUT6, FXYD5, FZD2, FZD3, FZD7, G0S2, GADD45B, GAL, GAL3ST1, GALNT17, GALR2, GAS1, GATA2, GCH1, GCM1, GDF10, GDF3, GDF9, GDPD2, GEMIN4, GIPC3, GLI2, GLI3, GMPR, GOLGA6A, GOLGA6B, GOLGA6C, GOLGA6D, GOLT1B, GPM6B, GPR4, GPR50, GPRC5A, GPRIN1, GPX3, GRAMD2A, GRB7, GRIA1, GSTM3, GZF1, H1-10, H2AC18, H2BC14, H2BC15, H4C11, H4C12, H4C5, HAP1, HBA2, HBEGF, HBP1, HCN2, HERPUD1, HES3, HES5, HEXIM1, HFE, HHEX, HILPDA, HLA-A, HLA-B, HLA-C, HLA-E, HMGA2, HOXB6, HOXB8, HOXD1, HPX, HRC, HRK, HS3ST1, HS3ST3B1, HS6ST1, HSPA1A, HSPA1B, HSPA1L, HSPA5, HSPA6, HSPB1, HSPB8, HSPH1, HTATIP2, ICAM5, ID3, IFI16, IFI30, IFIT1, IFIT2, IFITM10, IGDCC3, IGF2BP1, IGF2BP3, IGFBP5, IGFBP6, IGFBPL1, IGFL3, IKBKE, IL11, IL13, IL23A, IL32, INCENP, INHBB, INHBE, INS-IGF2, IRF4, IRF5, IRX3, ISL2, ISM2, ITGAM, ITGB8, ITSN1, JAG1, JAM2, JMJD6, JRK, JUN, JUNB, KCNA7, KCNC1, KCNG3, KCNJ6, KCNK6, KCNQ2, KCTD13, KDELR3, KDM8, KIAA0408, KIF18B, KIF20A, KIF4A, KIRREL1, KLC3, KLF2, KLF4, KLF5, KLHDC8A, KLHL15, KLHL5, KRT10, LAMA4, LAMP5, LARGE2, LFNG, LGALS3, LGI1, LGR5, LIN28A, LIX1, LMCD1, LMNB1, LOXL1, LRIF1, LRIG1, LRIG3, LRP2BP, LRRC17, LRRC55, LRRN1, LRRN3, LSMEM1, LSMEM2, LTA, LTBP1, LZTS1, MAFB, MAFF, MAGEH1, MAL, MAL2, MAP2, MAP2K6, MARCKS, MARCKSL1, MATN3, MCM4, MCOLN3, MED10, MED11, MED26, MED8, MEGF10, MEIS2, MEX3A, MGLL, MICA, MICB, MID1, MINDY4B, MKI67, MMRN1, MN1, MOBP, MSX1, MT1E, MT1G, MTCL2, MUC3B, MXD1, MXRA5, MYCL, MYCN, MYH10, MYLIP, NAAA, NAV1, NCALD, NCKAP5, NCOA5, NDNF, NDRG1, NDST1, NEFH, NEO1, NES, NEU1, NEUROD4, NEUROG3, NFASC, NHSL1, NHSL2, NKX3-1, NLGN3, NLGN4X, NMRK2, NOTCH1, NOTUM, NOVA2, NPAS3, NPC1L1, NPIPB7, NPNT, NPPC, NPW, NPY, NPY2R, NR1D1, NR2F1, NR2F2, NR4A1, NR4A2, NR4A3, NREP, NRIP3, NTRK2, NUDT17, NXF1, NXN, NXPH2, OCSTAMP, OLFML2B, OR7D2, OSTF1, OVGP1, P4HA2, PALMD, PAQR4, PAQR5, PAX3, PAX7, PBX1, PCDH10, PCDH18, PCDH8, PCNA, PCSK2, PCYT1B, PDE1A, PDE3A, PDE4DIP, PERP, PEX12, PFAS, PGF, PHC2, PHLDA2, PHOSPHO1, PHOX2A, PHYHIPL, PIGL, PITX1, PLCH1, PLEC, PLEKHG1, PLEKHG2, PLEKHG4B, PLK1, PLOD2, PLP1, PLP2, PLPP2, PLPPR2, PLPPR3, PLXNA1, PNLDC1, PODXL, POU3F2, POU3F3, POU3F4, PPARG, PPIC, PPP1R15A, PPP1R17, PPP1R27, PPP2R2C, PPP2R5B, PRDM12, PRDM13, PREX1, PRKCH, PROK2, PRSS8, PRTG, PTAFR, PTCH1, PTGER3, PTPN3, PTPRZ1, PTX3, PYGM, PYY, RAB3A, RALGAPA2, RAMP2, RASD1, RASSF2, RBP4, RBP7, RCN3, RCOR2, RFPL4A, RFX4, RGMA, RGS2, RGS9, RHBDL3, RHOJ, RIMKLA, RNF144A, RNF6, RPRML, RRAD, RSPH10B, RSPH10B2, RYR3, S100A11, S100A14, S100P, SALL1, SALL2, SAR1B, SBSN, SCGB3A1, SCRT2, SCUBE3, SDF2L1, SDSL, SEC24A, SEMA5B, SERTAD1, SETBP1, SFRP2, SGK1, SH3BP4, SH3PXD2B, SHC3, SHE, SHISA2, SIK1, SIX5, SKIDA1, SLAIN1, SLC15A1, SLC16A3, SLC17A7, SLC18A2, SLC1A3, SLC25A24, SLC25A25, SLC2A1, SLC30A1, SLC30A2, SLC30A3, SLC31A1, SLC35A2, SLC38A10, SLC5A5, SLC7A11, SLIT1, SLIT2, SLITRK2, SMAGP, SMOC1, SNAI1, SNAPC1, SNIP1, SOCS3, SORBS2, SOX11, SOX12, SOX2, SOX21, SOX3, SP8, SPC25, SPDYA, SPI1, SPINK2, SPINT1, SPINT2, SPR, SPSB4, SPTLC3, SPTY2D1, SQOR, SRGAP3, SRR, SSUH2, ST6GALNAC5, ST8SIA1, STAC2, STC2, STK32A, STX11, STX3, STXBP2, SYT13, SYT16, SYT2, TAC1, TAC3, TACR1, TAF13, TAGLN, TAGLN3, TBX2, TC2N, TCEAL2, TCF12, TCHH, TDRD10, TEAD2, TENM4, TENT5A, TENT5C, TEX14, TFAP2B, TFB2M, TFCP2L1, TGFB2, TGM2, TICAM2, TIGD5, TINCR, TIPE3, TM6SF1, TMBIM1, TMCO2, TMEM132B, TMEM132D, TMEM151A, TMEM158, TMEM163, TMEM169, TMEM177, TMEM229A, TMEM250, TMEM31, TMEM47, TMEM54, TMEM59L, TNC, TNF, TNFSF9, TNNI3, TNNT1, TNS3, TOX, TOX3, TP53INP2, TPD52L1, TPSAB1, TRDMT1, TRH, TRIB3, TRIM2, TRIM24, TRIM45, TRIM48, TRPC4, TRPM4, TSPAN18, TSPAN19, TSPAN7, TSPO, TSPYL2, TTYH1, TUBA1A, TUBA4A, TXNL4B, UBTD2, UCP1, UFM1, UHRF1, ULBP1, ULBP2, UNC5C, USPL1, VCAM1, VCAN, VDR, VEGFA, VEPH1, VSIR, WFDC2, WHAMM, WIPI1, WNT11, XRCC2, YBX2, YIPF2, YOD1, YRDC, ZBTB12, ZBTB21, ZBTB45, ZC3H12A, ZFAND2A, ZFHX4, ZFP36, ZFP36L1, ZMYND8, ZNF219, ZNF394, ZNF461, ZNF462, ZNF48, ZNF497, ZNF521, ZNF597, ZNF608, ZSWIM5

Column: NIHMS819001-supplement-supp_dataset4.xlsx-h_NPC_96hpi-Unnamed_5
Caption: evaluated the mRNA abundance (by RNA-seq) for genes during HMCV infection. (Supplementary Fig. 3, **Supplementary Data Set 4**)
Genes (783): A2M, ABAT, ABCC9, ABLIM1, ACHE, ACKR3, ACOX2, ACSL1, ADAMTSL4, ADGRL2, ADGRV1, ADM, ADRB2, AKAP17A, ALDH1A2, ALDOC, ALK, ALPK2, AMN, AMOTL1, ANKRD1, ANKRD37, ANTXR1, AOC2, AOC3, APC2, APCDD1, APLNR, APOE, ARC, ARF4, ARFGEF3, ARHGAP8, ARHGDIG, ARHGEF40, ARK2C, ARL4D, ARL9, ARRDC2, ASCL1, ASPHD2, ASPM, ASS1, ASXL3, ATF3, AUTS2, BAALC, BAAT, BAG3, BAMBI, BARX1, BATF3, BCHE, BEAN1, BEND4, BEST2, BEX5, BGN, BHLHE40, BICDL1, BIK, BLVRB, BLZF1, BOC, BRD3, BTBD17, C11orf71, C11orf96, C14orf132, C19orf38, C1QL1, C1QTNF12, C1S, C21orf58, C2orf80, C5AR1, C6orf118, CACNG4, CALCA, CALHM5, CAPG, CASS4, CBLN1, CBX2, CCDC184, CCDC186, CCDC200, CCDC59, CCDC69, CCDC71, CCK, CCNA1, CCND1, CCNF, CCNO, CD14, CD160, CD55, CD68, CD8A, CDC42EP4, CDCA4, CDH11, CDH2, CDH20, CDH7, CDHR1, CDK6, CDKN2D, CDS1, CEBPA, CEBPB, CELSR2, CENPF, CETP, CFAP97D1, CGREF1, CHAF1A, CHD7, CLDN3, CLK1, CLRN1, CNNM1, CNTN2, CNTN6, CNTNAP2, COL3A1, COL8A2, COL9A2, COL9A3, COQ10B, COX6B2, COXFA4L3, CP, CPEB1, CPEB4, CPNE7, CRABP1, CRB2, CREBRF, CRISPLD1, CRISPLD2, CRLF1, CRMP1, CRY1, CRYAB, CRYBA1, CSRNP1, CSRNP3, CTXN1, CXCL16, CXCL2, CXCL3, CXXC4, CYB561, CYBC1, CYP26A1, CYP27B1, CYP2S1, CYSTM1, DACT2, DBN1, DBX1, DBX2, DCBLD2, DCUN1D3, DCX, DDIT3, DERL3, DHFR, DIO3, DLL3, DLX2, DNAI1, DNAJB1, DNAJB4, DNAJB9, DNAJC3, DPP7, DPYSL2, DPYSL4, DPYSL5, DTX4, DUSP1, DUSP15, DUSP2, DUSP23, DUSP5, DUSP8, DYNC2I2, ECEL1, EDNRA, EDNRB, EEF1A2, EFCC1, EFS, EGR1, EGR2, EGR3, EGR4, EHD2, EIF2AK3, EIF4EBP3, ENTPD2, EPAS1, EPCAM, EPCIP, EPHA3, ERO1B, ESPL1, ESRP1, ETV3, F2R, FA2H, FABP3, FABP7, FADD, FAM107A, FAM181A, FAM181B, FAM209A, FAM209B, FAM43A, FBLN5, FBXO2, FBXO4, FGD3, FGF14, FGFR2, FGFR3, FHIT, FLNA, FNDC7, FOS, FOSB, FOXB1, FOXD4L1, FRMD4A, FST, FUT3, FUT6, FXYD5, FZD2, FZD3, FZD7, G0S2, GADD45B, GAL, GAL3ST1, GALNT17, GALR2, GAS1, GATA2, GCH1, GCM1, GDF3, GDF9, GDPD2, GEMIN4, GIPC3, GLI2, GLI3, GMPR, GOLGA6A, GOLGA6B, GOLGA6C, GOLGA6D, GOLT1B, GPAT3, GPM6B, GPR4, GPR50, GPRC5A, GPRIN1, GPX3, GRAMD2A, GRB7, GRIA1, GSTM3, GZF1, H1-10, H2BC15, H4C11, HAP1, HBA2, HBEGF, HBP1, HCN2, HERPUD1, HES3, HES5, HEXIM1, HHEX, HILPDA, HLA-A, HLA-B, HLA-C, HLA-E, HMGA2, HOXA6, HOXB6, HOXB8, HOXD1, HPX, HRC, HRK, HS3ST1, HS3ST3B1, HS6ST1, HSPA1A, HSPA1B, HSPA1L, HSPA5, HSPA6, HSPB1, HSPB8, HSPH1, HTATIP2, ICAM5, ID3, IFI16, IFI30, IFIT1, IFIT2, IFITM10, IGDCC3, IGF2, IGF2BP1, IGF2BP3, IGFBP5, IGFBP6, IGFBPL1, IGFL3, IL11, IL13, IL23A, IL32, INCENP, INHBB, INHBE, INS-IGF2, IRF4, IRF5, IRX3, ISL2, ISM2, ITGAM, ITGB8, ITSN1, JAG1, JAM2, JMJD6, JRK, JUN, JUNB, KCNA7, KCNC1, KCNG3, KCNJ6, KCNK6, KCNQ2, KCTD13, KDELR3, KDM8, KIAA0408, KIF18B, KIF20A, KIF4A, KIRREL1, KLC3, KLF2, KLF4, KLF5, KLHDC8A, KLHL15, KLHL5, KRT10, LAMA4, LAMP5, LARGE2, LFNG, LGALS3, LGI1, LGR5, LIN28A, LIX1, LMCD1, LMNB1, LOXL1, LRIF1, LRIG1, LRIG3, LRP2BP, LRRC17, LRRC55, LRRN1, LRRN3, LSMEM1, LSMEM2, LTA, LTBP1, LZTS1, MAFB, MAFF, MAGEH1, MAL, MAL2, MAP2, MAP2K6, MARCKSL1, MATN3, MCM4, MCOLN3, MED10, MED11, MED26, MED8, MEGF10, MEIS2, MEX3A, MGLL, MICA, MICB, MID1, MINDY4B, MKI67, MMRN1, MN1, MOBP, MSX1, MT1E, MT1G, MTCL1, MTCL2, MUC3A, MXD1, MXRA5, MYCL, MYCN, MYH10, MYLIP, NAAA, NAV1, NCALD, NCKAP5, NCOA5, NDNF, NDRG1, NDST1, NEFH, NEO1, NES, NEU1, NEUROD4, NEUROG3, NFASC, NHSL1, NHSL2, NKX3-1, NLGN3, NLGN4X, NMRK2, NOTCH1, NOTUM, NOVA2, NPAS3, NPC1L1, NPIPB6, NPIPB7, NPIPB9, NPNT, NPPC, NPW, NPY, NPY2R, NR1D1, NR2F1, NR2F2, NR4A1, NR4A2, NR4A3, NREP, NRIP3, NTRK2, NUDT17, NXF1, NXN, NXPH2, OCSTAMP, OLFML2B, OR7D2, OSTF1, OVGP1, P4HA2, PALMD, PAQR4, PAQR5, PAX3, PAX7, PBX1, PCDH10, PCDH18, PCDH8, PCNA, PCSK2, PCYT1B, PDE1A, PDE3A, PERP, PEX12, PFAS, PGF, PHC2, PHLDA2, PHOSPHO1, PHOX2A, PHYHIPL, PIGL, PITX1, PLCH1, PLEC, PLEKHG1, PLEKHG2, PLEKHG4B, PLK1, PLOD2, PLP1, PLP2, PLPP2, PLPPR2, PLPPR3, PLXNA1, PNLDC1, PODXL, POU3F2, POU3F3, POU3F4, PPARG, PPIC, PPP1R15A, PPP1R17, PPP1R27, PPP2R2C, PPP2R5B, PRDM12, PRDM13, PREX1, PRKCH, PROK2, PRSS23, PRSS8, PRTG, PTAFR, PTCH1, PTGER3, PTPN3, PTPRZ1, PTX3, PYGM, PYY, RAB3A, RALGAPA2, RAMP2, RASD1, RASSF2, RBP4, RBP7, RCN3, RCOR2, RFPL4A, RFX4, RGMA, RGS2, RGS9, RHBDL3, RHOJ, RIMKLA, RNF144A, RNF6, RPRML, RRAD, RSPH10B, RSPH10B2, RYR3, S100A11, S100A14, S100P, SALL1, SALL2, SAR1B, SBSN, SCGB3A1, SCRT2, SCUBE3, SDF2L1, SDSL, SEC24A, SEMA5B, SEPTIN4, SERTAD1, SETBP1, SFRP2, SGK1, SH3BP4, SH3PXD2B, SHC3, SHE, SHISA2, SIK1, SIX5, SKIDA1, SLAIN1, SLC15A1, SLC16A3, SLC17A7, SLC18A2, SLC1A3, SLC25A24, SLC25A25, SLC2A1, SLC30A1, SLC30A2, SLC30A3, SLC31A1, SLC35A2, SLC38A10, SLC5A5, SLC7A11, SLIT1, SLIT2, SLITRK2, SMAGP, SMOC1, SNAI1, SNAPC1, SNIP1, SOCS3, SORBS2, SOX11, SOX12, SOX2, SOX21, SOX3, SP8, SPC25, SPDYA, SPI1, SPINK2, SPINT1, SPINT2, SPR, SPSB4, SPTLC3, SPTY2D1, SQOR, SRGAP3, SRR, SSUH2, ST6GALNAC5, ST8SIA1, STAC2, STC2, STK32A, STX11, STX3, STXBP2, SYT13, SYT16, SYT2, TAC1, TAC3, TACR1, TAF13, TAGLN, TAGLN3, TBX2, TC2N, TCEAL2, TCF12, TCHH, TDRD10, TEAD2, TENM3, TENM4, TENT5A, TENT5C, TEX14, TFAP2B, TFB2M, TFCP2L1, TGFB2, TGM2, TICAM2, TIGD5, TINCR, TIPE3, TM6SF1, TMBIM1, TMCO2, TMEM132B, TMEM132D, TMEM151A, TMEM158, TMEM163, TMEM169, TMEM177, TMEM229A, TMEM250, TMEM31, TMEM47, TMEM54, TMEM59L, TNC, TNF, TNFSF9, TNNI3, TNNT1, TNS3, TOX, TOX3, TP53INP2, TPD52L1, TPSAB1, TRDMT1, TRH, TRIB3, TRIM2, TRIM24, TRIM45, TRIM48, TRPC4, TRPM4, TSPAN18, TSPAN19, TSPAN7, TSPO, TSPYL2, TTYH1, TUBA1A, TUBA4A, TXNL4B, UBTD2, UCP1, UFM1, ULBP1, ULBP2, UNC5C, USPL1, VCAM1, VCAN, VDR, VEGFA, VEPH1, VSIR, WFDC2, WFIKKN1, WHAMM, WIPI1, WNT11, XRCC2, YBX2, YIPF2, YOD1, YRDC, ZBTB12, ZBTB21, ZBTB45, ZC3H12A, ZFAND2A, ZFHX4, ZFP36, ZFP36L1, ZMYND8, ZNF219, ZNF394, ZNF461, ZNF462, ZNF48, ZNF497, ZNF521, ZNF597, ZNF608, ZSWIM5
